Paper: PMC9715605
Source: Rummagene, which extracts columns of genes from supplementary tables. Genes are given as human symbols even where the study used another organism, and not in the table's order.

Column: DataSheet1.xlsx-S1-Gene
Caption: Click here for additional data file
Genes (54): ACVR1 APC ARID4B BCAR3 BMP2 BMPR1A BMPR2 CDH1 CDK9 CDKN1C CTNNB1 ENG FKBP1A FNTA FURIN HDAC1 HIPK2 ID1 ID2 ID3 IFNGR2 JUNB KLF10 LEFTY2 LTBP2 MAP3K7 NCOR2 NOG PMEPA1 PPM1A PPP1CA PPP1R15A RAB31 RHOA SERPINE1 SKI SKIL SLC20A1 SMAD1 SMAD3 SMAD6 SMAD7 SMURF1 SMURF2 SPTBN1 TGFB1 TGFBR1 TGIF1 THBS1 TJP1 TRIM33 UBE2D3 WWTR1 XIAP

Column: DataSheet1.xlsx-S4-Gene
Caption: Click here for additional data file
Genes (201): ACTA2 ACTG2 AEBP1 AKAP12 ANGPTL2 ANTXR1 APOD AXL BARX1 BGN C14orf132 C1R C1S C3 C7 CACNA1H CALD1 CAV1 CAV2 CCDC80 CD248 CDH11 CERCAM CFH CHRDL2 CILP CLEC11A CLIP3 CNN1 COL10A1 COL11A1 COL12A1 COL14A1 COL15A1 COL1A1 COL1A2 COL3A1 COL5A1 COL5A2 COL6A1 COL6A2 COL6A3 COL8A1 COL8A2 COMP CPXM2 CRISPLD2 CRYAB CST1 CTHRC1 CTSK CYBRD1 CYP1B1 DACT1 DACT3 DCN DDR2 DES DKK3 DPYSL3 DUSP1 EDNRA EFEMP1 EFEMP2 ELN EMILIN1 F13A1 FAP FBLN1 FBLN2 FBN1 FBXO32 FERMT2 FHL1 FILIP1L FLNC FNDC1 FRMD6 FSTL1 FXYD6 GAS1 GEM GFPT2 GLT8D2 GPNMB GREM1 HAND2 HEYL HOPX HSPB6 HSPB7 HSPB8 HTRA1 IGFBP4 IGFBP5 IGFBP6 IGFBP7 ISLR ITGA11 ITGA5 JAM3 KANK2 KCNMA1 KCNMB1 KRT17 LAMA2 LAMA4 LGALS1 LMOD1 LOX LRRC32 LUM MFAP4 MFAP5 MGP MMP11 MMP2 MMP7 MN1 MOXD1 MPDZ MRGPRF MSRB3 MXRA5 MXRA8 MYH10 MYH11 MYL9 MYLK NDN NEXN NNMT NR2F1 OGN OLFML2B OMD PALLD PCOLCE PDGFRB PDGFRL PDLIM3 PGM5 PLN PLXDC2 PMEPA1 PMP22 PODN POSTN PRELP PRRX1 PTGIS RAB31 RARRES2 RBPMS2 RERG RGMA RGS4 ROR2 RSPO3 SCARF2 SCRG1 SERPINE1 SERPINF1 SERPING1 SFRP1 SFRP2 SFRP4 SGCE SLIT2 SMOC2 SOD3 SORBS1 SPARC SPARCL1 SPOCK1 SPON1 SRPX SRPX2 SULF1 SVEP1 SYNPO2 SYT11 TAGLN TCEAL2 TGFB1I1 TGFB3 TGFBI THBS1 THBS2 THBS4 THY1 TIMP2 TIMP3 TMEM119 TMEM47 TNC TNS1 TPM2 TSHZ3 VCAN VIM

Column: DataSheet1.xlsx-S5-id
Caption: Click here for additional data file
Genes (198): ACTA2 ACTG2 AEBP1 AKAP12 ANGPTL2 ANTXR1 APOD AXL BARX1 BGN C14orf132 C1R C1S C7 CACNA1H CALD1 CAV1 CAV2 CCDC80 CD248 CDH11 CERCAM CFH CHRDL2 CILP CLEC11A CLIP3 CNN1 COL10A1 COL12A1 COL14A1 COL15A1 COL1A1 COL1A2 COL3A1 COL5A1 COL5A2 COL6A1 COL6A2 COL6A3 COL8A1 COL8A2 COMP CPXM2 CRISPLD2 CRYAB CST1 CTHRC1 CTSK CYBRD1 CYP1B1 DACT1 DACT3 DCN DDR2 DES DKK3 DPYSL3 DUSP1 EDNRA EFEMP1 EFEMP2 ELN EMILIN1 F13A1 FAP FBLN1 FBLN2 FBN1 FBXO32 FERMT2 FHL1 FILIP1L FLNC FNDC1 FRMD6 FSTL1 FXYD6 GAS1 GEM GFPT2 GLT8D2 GREM1 HAND2 HEYL HOPX HSPB6 HSPB7 HSPB8 HTRA1 IGFBP4 IGFBP5 IGFBP6 IGFBP7 ISLR ITGA11 ITGA5 JAM3 KANK2 KCNMA1 KCNMB1 KRT17 LAMA2 LAMA4 LGALS1 LMOD1 LOX LRRC32 LUM MFAP4 MFAP5 MGP MMP11 MMP2 MMP7 MN1 MOXD1 MPDZ MRGPRF MSRB3 MXRA5 MXRA8 MYH10 MYH11 MYL9 MYLK NDN NEXN NNMT NR2F1 OGN OLFML2B OMD PALLD PCOLCE PDGFRB PDGFRL PDLIM3 PGM5 PLN PLXDC2 PMEPA1 PMP22 PODN POSTN PRELP PRRX1 PTGIS RAB31 RARRES2 RBPMS2 RERG RGMA RGS4 ROR2 RSPO3 SCARF2 SCRG1 SERPINE1 SERPINF1 SERPING1 SFRP1 SFRP2 SFRP4 SGCE SLIT2 SMOC2 SOD3 SORBS1 SPARC SPARCL1 SPOCK1 SPON1 SRPX SRPX2 SULF1 SVEP1 SYNPO2 SYT11 TAGLN TCEAL2 TGFB1I1 TGFB3 TGFBI THBS1 THBS2 THBS4 THY1 TIMP2 TIMP3 TMEM119 TMEM47 TNC TNS1 TPM2 TSHZ3 VCAN VIM
